Paper: PMC10058120
Gene lists read by software from the paper's tables and supplementary files (Rummagene). Names were converted to human gene symbols, whatever the organism studied; row order is not kept.

Column: pbio.3002039.s017.xlsx-S1B_Fig-Gene_name; pbio.3002039.s017.xlsx-S1B_Fig-Unnamed_12
Caption: ***p < 0.001, ****p < 0.0001. Data underlying this figure can be found in **S1 Data**  Excel spreadsheet containing, in separate sheets, the underlying numerical data for Figs 1A–1D, 2A–2E, 3A, 3C–3F, 4A, 4C, 4E, 4F, 5A–5E, 5G, 6C–6E, 6G, 6H, 7B–7E, 8B, 8C and 8E–8G and S1A, S1B, S2, S3, S4, S5A–S5C, S6A–S6C, S7A, S7B, S8, S9A, S9C, S9D, S9F, S10B, S10C, S11A, S11C, S12D, S12E, S13 and S14A–S14D.(XLSX)  Click here for additional data file
Genes (50): ACADL AK3 ALDH2 ATP23 ATP5F1E ATP5IF1 ATP5ME ATP5MF ATP5PF CMPK2 COQ5 COX4I1 COX5B COX7A1 COXFA4 CPT2 CS DIABLO FAXC FDX1 FDXR FH GFM1 GLUD1 HADH HADHA IDH2 IDH3B LONP1 MDH2 MFN1 MPC2 MRPS18B NADK2 NDUFA10 NDUFB8 NDUFS6 NDUFV1 OGDH RHOT2 SDHA SDHAF2 SDHB SDHC SLC25A24 SUCLA2 TFAM TOMM40 TOMM7 WARS2
